Paper: PMC7039988 (part 3 of 5)
Source: Rummagene, which extracts columns of genes from supplementary tables. Genes are given as human symbols even where the study used another organism, and not in the table's order.

Column: 41598_2020_60127_MOESM2_ESM.xlsx-Supplementary_Table_S1-THCA
Caption: Supplementary Information 2
Genes (134): ABLIM1, AGAP1, AIRE, ANXA5, AP2M1, ARAF, ARF1, ARFGAP1, ARHGEF11, ASAP1, ATF4, ATXN10, ATXN3, BANF1, CANX, CBL, CBX1, CBX3, CCNB1, CCND1, CCNDBP1, CD44, CDC37L1, CDKN2A, CETN2, CHD3, CHMP2A, CLTA, CLTB, COPB1, CRABP2, CTNNB1, DAD1, DCC, DEPTOR, DUSP6, EP300, EZR, FASLG, FBXO31, FBXW8, FKBP4, FN1, GDI2, GGA1, GGA3, GNB2, GNG2, HDAC10, HGF, HGS, HSPB1, HTRA2, IFNAR1, IRF1, IRF7, ITGA3, JUN, KCNQ1, LDOC1, LGALS3, LGALS8, LMNA, MAD2L2, MAGEE1, MDM2, MET, MYB, NCK1, NCOA1, NCOR1, NFE2L2, NGLY1, NPM1, NR2C1, NR3C1, NR4A1, NUDC, PAX3, PAX8, PAXIP1, PDIA3, PEG10, PFDN5, PKM, PLD2, PNMA1, PNN, POU5F1, PPIB, PPID, PPP1CA, PSMA1, PSMB7, PSMC2, PSMC6, PSMD1, PSMD2, RAD23A, RAD23B, RAF1, RASSF5, RPL21, RPS15, RPS15A, RPS17, RPS23, RPS27A, RPS29, RRAS, S100A1, S100B, SENP7, SERTAD2, SHC1, SIRT1, SLC1A1, SMARCAD1, STON2, SUMO1, SYNJ1, TAP1, TRIM25, TRIM28, UBC, UPF3A, URI1, UXT, ZBTB1, ZCCHC12, ZNF197, ZNF274, ZNF382, ZNF689

Column: 41598_2020_60127_MOESM2_ESM.xlsx-Supplementary_Table_S1-Unnamed_71
Caption: Supplementary Information 2
Genes (138): ADRM1, AP1B1, AP1G1, AP2A1, AP2A2, AP2B1, AP2M1, AP4E1, ARF1, ARHGDIA, ARL6IP5, ATM, ATP2A2, BCR, BMP2K, BRCA1, BTRC, CALR, CBX5, CCND1, CCND3, CD9, CDH1, CDK1, CDK2, CDK4, CDKN1A, CDKN1B, CDKN1C, CDKN2A, CHMP3, CHRM3, CLINT1, CLTA, CLTC, CTNNB1, CUL1, DTNBP1, E2F1, ECE1, EP300, EPS15, EPS15L1, EZR, FADD, FASLG, FCHO2, FES, FGFR1, FN1, GAPDH, GGA3, GLMN, GNB2, GRB2, GSN, GSTP1, GTF2I, HBB, HDAC1, HDAC3, HSPG2, IGBP1, ITGA3, KIAA1549, KPNA2, KRT19, LDOC1, LGALS3, LMNA, MAD2L2, MAPK1, MAPK3, MCL1, MCM3, MCM7, MDM2, MET, MSN, NF2, NHERF2, NKX2-1, NONO, NUMB, P4HB, PAX8, PCNA, PDCL, PDIA3, PIK3R1, PLXNB2, PPP1CA, PPP1R15A, PPP4C, PSMD4, RAD23B, RALGDS, RANBP9, RB1, RPL36, RPL37A, RPN2, RPS17, RPS27A, RPS4X, RPSA, RPTOR, RRAS, S100A1, SKP1, SLC12A2, SMAD1, SOCS1, STAMBP, STAT3, TAF1, TAPBP, TASOR2, TLN1, TNC, TRIB3, TRIM28, TRIM5, TUBB, UBC, UBE2I, UBE3A, UBQLN1, USP2, USP5, VCAN, VIM, VPS11, VPS4A, XPC, ZCCHC12, ZNF10, ZNF354A

Column: 41598_2020_60127_MOESM2_ESM.xlsx-Supplementary_Table_S1-UCEC
Caption: Supplementary Information 2
Genes (429): ABL2, ACTB, ACTR3, AGAP1, AHNAK, AKAP13, ALG2, ANKRD13D, ANKZF1, ANLN, ANXA2, ANXA5, APH1A, APLF, APP, ARAF, ARCN1, ARHGAP1, ARHGAP35, ARHGDIA, ARHGEF1, ARHGEF11, ARHGEF12, ARHGEF2, ARHGEF3, ARPC3, ARRB1, ASPSCR1, ATM, ATP2B4, ATXN3, BAG1, BAG2, BAG3, BAG4, BCL2, BCL2L2, BID, BMI1, BTRC, BUD31, CALR, CANX, CAPN1, CAPZA2, CCDC8, CCNA2, CCT2, CDC25C, CDC5L, CDKN2A, CDT1, CEBPA, CHAF1A, CHD1L, CHMP3, CHORDC1, CIAO2B, CIT, CKS2, CLOCK, CLTA, CLTB, CLU, CMIP, CNKSR1, COPA, COPB1, COPB2, COPE, COPG1, COPG2, COPS2, COPS5, COPZ2, COX5A, CREBBP, CSRP1, CUL3, CUL7, CYC1, DBN1, DDB2, DDI2, DERL1, DERL2, DHX9, DLD, DLST, DNAJA1, DPM3, ECD, EED, EEF1G, EIF2AK2, EIF4A3, EIF4B, EIF4E, EIF4EBP1, EIF4G1, EIF6, ELAVL1, EMD, EP300, EYA2, EZR, FAF1, FAF2, FANCL, FBXW7, FCHSD2, FEN1, FLNA, FLNB, FOS, FUS, GNAS, GNB1, GORASP2, GRB2, GSN, H1-2, H2AX, H3C14, H3C6, HDAC1, HDAC4, HDAC5, HDAC6, HDGF, HERC3, HERPUD1, HMG20B, HMGA1, HNRNPA1, HNRNPR, HNRNPU, HSD17B10, HSP90AB1, HSP90B1, HSPA4, HSPA5, HSPD1, HTRA2, HUWE1, IGBP1, IKBKB, ILF2, ILF3, INSIG2, IQGAP1, ISG15, ISY1, ITCH, JKAMP, JUN, KANK2, KAT2A, KCNE4, KCTD13, KLF2, KRT18, LDHA, LIG3, LIG4, LMNA, LMTK2, MACROD1, MAGED2, MAP3K1, MDC1, MDM2, MLF2, MMP14, MMS19, MRPL44, MSN, MST1R, MX1, MYBL2, MYC, MYH9, NCAPH, NCK1, NCOA6, NDRG1, NF1, NFKBIA, NGLY1, NPHP1, NPM1, NSFL1C, NUB1, NUCLEOLIN, NUP153, OAZ1, OBSL1, ORC3, ORC4, ORC6, PAAF1, PARP1, PARPBP, PCNA, PDCL, PDIA3, PFDN1, PFDN2, PFDN5, PFDN6, PGK1, PHB1, PIDD1, PIH1D1, PKM, PKN1, PLA2G4A, PLAA, PLEC, PLEKHG2, PLRG1, PMS2, POLA1, POLB, POLD1, POLD2, POLD3, POLH, POLR2E, POMP, POU2F1, PPIB, PPP1CA, PPP1CB, PPP1CC, PPP1R10, PPP1R13B, PPP1R3B, PPP1R7, PPP3R1, PPT1, PRKDC, PRPF19, PSENEN, PSMA1, PSMA2, PSMA3, PSMA4, PSMA5, PSMA6, PSMA7, PSMB1, PSMB10, PSMB2, PSMB3, PSMB4, PSMB6, PSMB7, PSMB8, PSMB9, PSMC1, PSMC2, PSMC3, PSMC5, PSMC6, PSMD1, PSMD10, PSMD11, PSMD12, PSMD13, PSMD14, PSMD3, PSMD4, PSMD5, PSMD6, PSMD7, PSMG2, PTPN11, PXN, RAB25, RAD18, RAD21, RAD23B, RAD50, RAF1, RASSF1, RASSF5, RASSF8, RBM5, RCC2, REV1, RFC1, RFC3, RHBDD1, RHOA, RIGI, RNF19A, RNF31, ROCK1, RPA3, RPAP3, RPL10, RPL10A, RPL11, RPL12, RPL14, RPL17, RPL18, RPL18A, RPL19, RPL21, RPL23, RPL27, RPL28, RPL29, RPL32, RPL37A, RPL4, RPL5, RPL6, RPL8, RPL9, RPLP0, RPS10, RPS12, RPS15A, RPS20, RPS23, RPS3, RPS3A, RPS6, RPTOR, RRP1B, RTKN, S100A9, S100B, SERPINB5, SERPINF1, SF3A2, SF3A3, SF3B3, SFRP1, SH2B3, SHC1, SIAH2, SIK2, SIRT6, SMAD3, SMARCAD1, SMARCB1, SMURF1, SNRPA1, SNRPC, SOD1, SPAG1, SQSTM1, STAT6, STAU1, STING1, STIP1, STMN1, STUB1, SUMO2, SVIL, SVIP, SYNC, SYVN1, TARDBP, TDG, TERF2, TERF2IP, TFAP4, TLN1, TMED10, TMED2, TMED3, TMED9, TNFRSF21, TOMM34, TOMM40, TONSL, TOX4, TPM2, TRAF2, TRAF4, TRIM25, TRIO, TUBA1B, TXNIP, TXNL1, TXNRD1, U2AF1, U2AF2, UBA7, UBC, UBE2C, UBE2N, UBE4B, UBL4A, UBXN1, UBXN10, UBXN2A, UBXN2B, UBXN4, UBXN6, UBXN7, UBXN8, UCHL5, UNC93B1, UQCRQ, USP1, USP13, USP14, VCP, VCPKMT, VIM, WDR26, WDR83, WRN, WWTR1, XPNPEP3, XRCC1, XRCC5, YAE1, YBX1, YOD1, YWHAQ, ZFAND2B, ZFR

Column: 41598_2020_60127_MOESM2_ESM.xlsx-Supplementary_Table_S1-Unnamed_78
Caption: Supplementary Information 2
Genes (301): ABL1, ACTB, ACTG2, ACTR3B, AHNAK, AKT1, ALDOA, AMFR, ANAPC2, ANXA2, APH1A, APP, ARHGDIA, ARPC2, ARPC3, ARPC5, ARPC5L, ARRB1, ATXN1, BAG3, BARD1, BAZ1A, BTRC, CASK, CCNA2, CCNB1, CCNB2, CCT3, CCT5, CCT7, CDC5L, CDH1, CDK1, CDK2, CDK5, CDKN1A, CDKN2A, CEP55, CEP76, CIAO1, CIAO2B, CITED2, CLTA, CLTC, CLU, CNST, COPB1, COPE, COPG1, COPG2, CORO1C, CSRNP2, CSRP1, CTR9, CUL1, CUL2, DAAM1, DDB1, DDIT4, DDX5, DIAPH1, DNAJB1, DNAJB4, DNAJB6, DPM1, DSTN, EED, EEF1A1, EEF2, EIF2AK4, EIF4A2, EIF4E, EIF4EBP1, EIF4G1, EIF6, EMD, ENO1, EP300, ERLIN2, EWSR1, EXOC7, FLNA, GAPDH, GNA11, GNAI2, GNAS, GNB1, GRB2, GSK3B, GSN, GTF3C5, GYS1, H1-2, H3C1, HDAC1, HDAC6, HDGF, HNRNPAB, HNRNPD, HSD17B10, HSPA8, HSPD1, HTT, HUWE1, IFIT1, IGFBP7, ILF2, ISG15, JUN, KANK2, KIF18A, KLF2, KPNA7, KTN1, LDHA, LDHB, LEO1, LIG1, LIG4, LRRC1, MAD2L2, MAPK8, MCL1, MCM2, MKI67, MLF2, MLH1, MPRIP, MRPS34, MSH2, MSH6, MTOR, NAA15, NCOA1, NDUFB10, NDUFS3, NDUFS4, NONO, NPLOC4, ODC1, OPTN, OTULIN, P4HB, PALLD, PCBP1, PCNA, PDCD4, PDIA3, PDIA6, PEAK1, PFDN2, PGK1, PLCG1, PLCL2, PNPLA2, POLD1, POMP, PPM1B, PPP1CA, PPP1CC, PPP1R11, PPP1R13L, PPP1R15A, PPP1R37, PPP1R3D, PPP1R8, PPP1R9A, PPP1R9B, PPP2CA, PRDX1, PRKDC, PRPF19, PRPF4, PSEN1, PSMA1, PSMA2, PSMA3, PSMA4, PSMA5, PSMA6, PSMA7, PSMB2, PSMB3, PSMB4, PSMB6, PSMB7, PSMB8, PSMB9, PSMC1, PSMC2, PSMC3, PSMC4, PSMC5, PSMC6, PSMD1, PSMD10, PSMD11, PSMD12, PSMD13, PSMD14, PSMD2, PSMD3, PSMD4, PSMD5, PSMD6, PSMD7, PSMD9, PSME1, PSME3, PTBP1, PTK2B, RAB11FIP2, RAD23A, RAD23B, RALA, RANBP9, RAP1GDS1, RB1, RBBP8, RBM10, RBM39, RFC2, RFC4, RHOA, RHPN1, RIF1, RNF7, RPA1, RPL10A, RPL28, RPL31, RPL9, RPN2, RPS16, RPS26, RPS3A, RPS4X, RPS9, RPSA, RRAD, RRAS, RUVBL1, S100A9, SCRIB, SFPQ, SFRP1, SHISA5, SHOC2, SKP1, SMURF1, SNCAIP, SNRPC, SNRPD1, SORD, SRRM2, STOML2, SUPT16H, SURF4, TAPBP, TCF3, TIMP2, TLN1, TMED2, TMED4, TP53BP2, TPI1, TPM2, TRAIP, TRIM28, TRPC1, TUBA1B, TUBB, TXN, TXNIP, TXNRD2, UBA1, UBB, UBC, UBE2C, UBE3A, UBQLN1, UBQLN4, UBR4, UQCRB, UQCRC2, UQCRH, UQCRQ, URI1, VBP1, VCP, VIM, WBP11, WDR12, WWP1, XRCC5, XRCC6, YAP1, YWHAE, YWHAQ, YWHAZ, ZFYVE16

Column: 41598_2020_60127_MOESM2_ESM.xlsx-Supplementary_Table_S3-BRCA
Caption: Supplementary Information 2
Genes (625): ABL1, ABL2, ABTB1, ACTB, ACTL6A, ACTN1, ADAR, ADISSP, ADRM1, AHSA1, AIMP2, AIRE, AKT1, ALDOA, AMFR, ANXA2, AP1G1, AP2A2, APC, APP, AR, ARCN1, ARHGDIA, ARMC8, ARPC5, ARRB1, ATF3, ATG16L1, ATP6AP1, ATP6AP2, ATXN3, AURKB, BAG1, BAG4, BANF1, BAX, BCL2L1, BCL2L2, BRCA1, BTRC, C10orf88, CACYBP, CALR, CALU, CAPN1, CAPRIN1, CBX7, CCAR2, CCNA2, CCNB1, CCND1, CCT2, CCT3, CCT4, CCT5, CCT6A, CCT7, CCT8, CD2BP2, CD44, CDC20, CDC25C, CDC34, CDC37L1, CDC5L, CDCA5, CDH1, CDH3, CDH5, CDK2, CDK4, CDK5, CDK5RAP3, CDK9, CDKN1C, CDKN2A, CDT1, CEBPB, CHAF1A, CHM, CHML, CHORDC1, CHTOP, CIDEC, CIRSR, CLINT1, CLK1, CLOCK, CLTA, CLTB, CLTC, CNNM3, CNNM4, CNST, COL1A1, COPA, COPB1, COPB2, COPE, COPG1, COPG2, CORO1C, COX4I1, CREBBP, CSDE1, CSNK2A1, CSNK2B, CSRNP2, CTNNA1, CTNNB1, CTNND1, CTR9, CUL1, CYC1, DBN1, DCAF7, DDB1, DDIT4, DDOST, DDX20, DDX5, DLD, DNAAF10, DNAJA1, DNAJB4, DNAJB6, DNMT1, DOT1L, DTX3L, ECD, EDF1, EED, EEF1A2, EEF1D, EEF1G, EEF2, EGR1, EHMT2, EIF2AK2, EIF2AK4, EIF3B, EIF3C, EIF3CL, EIF3F, EIF3G, EIF3H, EIF3I, EIF3L, EIF3M, EIF4A3, EIF4E, EIF4G1, EMD, ENO1, EP300, EPN1, EPS15, ERBB2, ERH, ESR1, EWSR1, FANCC, FANCL, FAU, FEN1, FGFR1, FKBP4, FLOT1, FOXA1, FUS, G3BP1, GAPDH, GEMIN2, GEMIN5, GEMIN6, GGA1, GGA2, GLMN, GNB2, GNB4, GNG5, GOLGA2, GOLGA5, GRB2, GSK3B, GSN, GYS1, H1-2, H2AZ1, H2BC12, H3C1, H3C14, HDAC1, HDGF, HERC3, HGS, HIF1A, HINT1, HIP1, HIRA, HMGA1, HNRNPA1, HNRNPA2B1, HNRNPAB, HNRNPD, HSD17B10, HSF1, HSP90AB1, HSPA6, HSPA8, HSPB1, HTRA2, HUS1, HUWE1, HYPK, IARS1, IGBP1, IKBKB, ILF2, IMMT, INCENP, IQSEC1, IRF1, IRF9, IRS4, ITCH, JAK1, JAK2, JUN, JUP, KAT5, KCTD13, KIF18A, KPNA1, KPNA7, KPNB1, KRT18, KXD1, KYNU, LAPTM4B, LARS1, LASP1, LEO1, LIG1, LMO2, LMTK2, LONRF1, LRRC1, MAD2L2, MAPK1, MAPK11, MAPK14, MAPK3, MAPKAPK2, MAPKAPK5, MAVS, MCL1, MCM2, MCM4, MCM5, MCM7, MDH2, MDM2, MICAL1, MKI67, MKNK1, MLF2, MMP14, MMS19, MRPL4, MRPL50, MRPL51, MSH2, MSH6, MST1R, MTOR, MUC1, MYBL2, MYO6, NCBP1, NDUFA9, NDUFB10, NDUFB11, NDUFS3, NDUFS4, NEDD1, NEDD4, NF2, NFKBIA, NGLY1, NHERF1, NONO, NPM1, NR1H3, NR3C1, NSMCE2, NUB1, NUCLEOLIN, NUDCD1, NUP153, NXF1, OCRL, OPTN, P4HB, PA2G4, PABPC1, PAF1, PARP1, PARPBP, PCNA, PDCD4, PDIA3, PDIA4, PDS5A, PDS5B, PEAK1, PFDN1, PFDN2, PFDN5, PFDN6, PGK1, PHC2, PHYH, PIAS1, PICALM, PIDD1, PIH1D1, PIP5K1C, PKM, PMS2, PNPLA2, POC1A, POLA1, POLB, POLD1, POLD2, POLD3, POLH, POLI, POLR2A, POLR2E, POMP, POU2F1, POU5F1, PPARG, PPP1CA, PPP1CB, PPP1R10, PPP1R13B, PPP1R13L, PPP1R15A, PPP1R37, PPP1R3B, PPP1R3D, PPP1R7, PPP1R8, PPP1R9A, PPP1R9B, PPP2CA, PPP2CB, PPP2R2C, PPP2R5C, PPP4C, PPT1, PRKCD, PRKDC, PRMT1, PRMT6, PRPF19, PRPF6, PSIP1, PSMA1, PSMA2, PSMA3, PSMA4, PSMA5, PSMA6, PSMA7, PSMB1, PSMB2, PSMB3, PSMB4, PSMB6, PSMB7, PSMB8, PSMB9, PSMC1, PSMC2, PSMC3, PSMC4, PSMC5, PSMC6, PSMD1, PSMD10, PSMD12, PSMD13, PSMD14, PSMD2, PSMD3, PSMD4, PSMD5, PSMD6, PSMD7, PSME3, PSME4, PSMG2, PTAFR, PTBP1, PTGES3, PTK2, PTK2B, PTOV1, PTP4A2, PTPN11, PTPN2, PTPN23, PUF60, RAB11FIP2, RAB1A, RAB1B, RAB25, RAB7A, RABGGTB, RAD18, RAD21, RAD23A, RAD23B, RAF1, RANBP9, RASSF8, RB1, RBBP7, RBBP8, RBM3, RBM39, RCC1, RCC2, REV1, RFC1, RFC2, RFC3, RFC4, RFC5, RIF1, RNF187, RNF8, RPA1, RPAP3, RPL13, RPL14, RPL21, RPL26, RPL28, RPL30, RPL36, RPN1, RPS10-NUDT3, RPS15, RPS5, RPS9, RPSA, RPTOR, RRP1B, RUSC2, RUVBL1, RUVBL2, RXRA, S100A1, S100A14, S100A16, S100A6, SACM1L, SCD, SCRIB, SERPINF1, SF3A2, SF3A3, SFPQ, SHC1, SIAH2, SLBP, SMAD7, SMARCA4, SMARCAD1, SMARCB1, SMC1A, SMC3, SMN1, SMS, SNAI1, SNCAIP, SNRNP70, SNW1, SOD1, SORBS1, SP1, SPEN, SPRED1, SRPK1, SRRM1, SRSF1, SRSF2, SRSF9, SSU72, STAG1, STAG2, STAM, STAMBP, STAMBPL1, STARD10, STAT1, STAT2, STAT3, STRAP, STRN, STRN3, STUB1, SUZ12, SYNCRIP, SZRD1, TAPBP, TBX2, TCF3, TDG, TFAP4, TIMP2, TMED10, TMED2, TMED9, TMPO, TNFRSF21, TNK2, TOM1, TOM1L1, TOMM40, TOP1, TOX4, TP53BP2, TP63, TPI1, TPM1, TPM3, TPR, TPRN, TPT1, TRA2B, TRADD, TRAF2, TRAF3IP2, TRAIP, TRIM25, TRIM28, TRPS1, TUBA1B, TUBG1, TXN, TXNIP, TXNL1, U2AF1, U2AF2, UBA1, UBA5, UBC, UBE2C, UBE2D1, UBE2D2, UBE2D3, UBE2E1, UBE2E2, UBE2E3, UBE2G2, UBE2I, UBE2K, UBE2L3, UBE2L6, UBE2N, UBE2W, UBE3A, UBQLN1, UBQLN4, UBTD2, UCHL5, UFC1, UFM1, UHRF1, UPF1, UQCRB, UQCRC2, UQCRQ, URI1, USP1, USP10, USP14, USP37, USP5, UXT, VAPA, VARS1, VBP1, VCL, VCP, VDAC1, VDAC2, WBP11, WDR12, WNK1, WRN, WWTR1, XPC, XPO1, XRCC1, XRCC5, XRCC6, YAP1, YBX1, YWHAB, YWHAG, YWHAH, YWHAQ, YWHAZ, ZDHHC17, ZFP36, ZFP36L1, ZFYVE16, ZFYVE9

Column: 41598_2020_60127_MOESM2_ESM.xlsx-Supplementary_Table_S3-COAD
Caption: Supplementary Information 2
Genes (852): ABL1, ABL2, ACTB, ACTL6A, ADAP1, ADRM1, AHR, AHSA1, AIMP2, AIP, AIRE, AKAP13, AKAP8, AKAP9, AKT1, ALDOA, ALK, ALYREF, AMER1, AMFR, ANAPC11, ANAPC2, ANKRD13D, ANKZF1, ANP32A, ANXA2, ANXA7, AP1B1, AP1G1, AP1M1, AP1S1, APBB1, APC, APEX1, APP, APRT, ARAF, AREG, ARFGEF1, ARHGDIA, ARHGEF2, ARRB1, ASH2L, ASPSCR1, ATAD2, ATF2, ATF3, ATF4, ATM, ATP6V1B2, ATP6V1F, ATP6V1H, ATXN1, ATXN10, ATXN3, AURKB, AXIN1, BAD, BAG3, BAIAP2, BANF1, BBLN, BCAS2, BCL3, BGN, BIN1, BLM, BRAF, BRCA1, BRD8, BST2, BTRC, BUB3, BUD31, C1QBP, CACYBP, CALCOCO2, CANX, CBL, CBX1, CBX3, CBX5, CCAR2, CCNA2, CCNB1, CCNB2, CCNE1, CCNT1, CCT2, CCT3, CCT4, CCT5, CCT6A, CCT6B, CCT7, CCT8, CD2BP2, CDC20, CDC25B, CDC25C, CDC34, CDC37, CDC37L1, CDC5L, CDC73, CDH1, CDH3, CDH8, CDK1, CDK11A, CDK11B, CDK2, CDK4, CDK5, CDK5RAP2, CDK7, CDK9, CDKN1A, CDKN1B, CDKN2A, CDR2, CEACAM1, CEACAM8, CEBPB, CEP170, CEP55, CGN, CHAF1A, CHCHD10, CHORDC1, CHP1, CHP2, CHUK, CKS2, CLASP1, CLINT1, CLIP1, CLK3, CLTA, CLTB, CLTC, COL1A1, COL1A2, COPS5, COPS6, COX4I1, CREB1, CREBBP, CRTC2, CSK, CSNK2A1, CSTF2, CTBP1, CTNNA1, CTNNB1, CTNNBIP1, CTNNBL1, CTTN, CUL1, CUL2, CUL3, CUL7, CYLD, DACH1, DAP3, DCAF7, DCTN1, DCTN2, DDI2, DDIT3, DDIT4, DDOST, DDX17, DDX20, DDX21, DDX23, DDX3X, DDX5, DDX56, DERL1, DERL2, DHX15, DHX9, DKC1, DLD, DMAP1, DNAAF10, DNAJA1, DNAJA3, DNAJA4, DNAJC7, DNMT1, DNMT3A, DVL1, E2F1, EBNA1BP2, ECD, EDC3, EDF1, EED, EEF1G, EEF2, EFTUD2, EHMT2, EIF2AK1, EIF2S1, EIF2S2, EIF2S3, EIF3A, EIF3B, EIF3C, EIF3CL, EIF3D, EIF3E, EIF3F, EIF3G, EIF3I, EIF3J, EIF3L, EIF3M, EIF4A3, EIF4B, EIF6, ELAVL1, EMD, EP300, EP400, EPB41L2, EPC2, ERC1, EWSR1, EXOC7, EXOSC10, EXOSC2, EZH2, FAF1, FAF2, FAM53C, FANCC, FANCD2, FBL, FBXO45, FBXO8, FBXW11, FBXW7, FBXW8, FCHSD2, FER, FES, FHIT, FHL2, FKBP4, FKBP5, FKBP6, FKBPL, FOS, FOSL1, FOSL2, FRMD6, FTSJ3, FUCA1, FUS, FZR1, G3BP1, GANAB, GAPDH, GAS2L1, GEMIN2, GEMIN5, GEMIN6, GLI1, GLMN, GNAS, GNB2, GNG2, GRB2, GRPEL1, GSK3A, GSK3B, GTF2I, GTF3C5, H1-2, H2AX, H2BC21, H3C1, HADHB, HBP1, HDAC1, HDAC10, HDAC2, HDAC3, HDAC4, HDAC5, HDAC6, HDGF, HERC2, HERPUD1, HIF1A, HINT1, HMGA1, HNF4A, HNRNPA1, HNRNPA2B1, HNRNPAB, HNRNPK, HNRNPL, HNRNPU, HSD17B10, HSP90AB1, HSPA4, HSPA8, HSPA9, HSPD1, HSPE1, HTRA2, HTT, HUWE1, IARS1, IER3, IGBP1, IGF1R, IK, IKBKB, IKBKE, IKBKG, ILF3, IMPDH1, IMPDH2, ING1, INSIG2, IQGAP1, IRF1, IRF2, IRF7, IRS2, IRS4, ISG15, ISY1, ITCH, ITGAV, JDP2, JUN, JUP, KAT2A, KAT2B, KAT5, KAT7, KIAA0930, KIF18B, KIF1C, KIF23, KLF5, KLHL21, KMT2A, KMT2D, KNSTRN, KPNA2, KRT20, LARP1, LARS1, LCA5, LMNA, LUC7L2, MACF1, MAD2L2, MAF, MAGEE1, MAGI1, MAP3K11, MAP3K2, MAPK1, MAPK8, MAPK9, MAPRE1, MARK2, MARK3, MARK4, MAX, MBD3, MCL1, MCM2, MCM7, MDM2, MDM4, MED12, MED31, MEN1, MICOS10, MLH1, MMP14, MMP3, MORF4L2, MPRIP, MRPS22, MRPS31, MRPS34, MRPS35, MRPS5, MSH2, MSH6, MTUS2, MUC1, MVD, MYB, MYBBP1A, MYC, MYCBP, MYH9, NAP1L4, NAV1, NCAPH, NCBP1, NCOA1, NCOR1, NCOR2, NDRG1, NDUFA2, NDUFB11, NDUFS2, NEDD1, NELFB, NF1, NFE2L1, NFE2L2, NFKB1, NFKBIA, NFYA, NFYB, NGLY1, NHERF1, NIFK, NMI, NOLC1, NONO, NOP2, NOP56, NOP58, NOTCH1, NPLOC4, NPM1, NPM3, NQO1, NR2C1, NR3C1, NR4A1, NSFL1C, NSUN2, NTRK1, NUB1, NUCLEOLIN, NUDC, NUP62, NUP93, NXF1, OAZ1, ODC1, OFD1, OGA, OSBPL3, OTULIN, PA2G4, PABPC1, PAFAH1B1, PAK2, PAK4, PALB2, PARD3, PARD6B, PARP1, PAX3, PCNA, PDCD4, PDCL, PDCL3, PDGFB, PDPK1, PFDN1, PFDN2, PFDN4, PFDN5, PFDN6, PHF12, PHLDA1, PI4KB, PIAS1, PIK3R1, PINK1, PKM, PLAA, PLRG1, PML, POC1A, POMP, POU5F1, PPIA, PPID, PPM1B, PPP1CA, PPP1CB, PPP1CC, PPP1R13L, PPP2CA, PPP2CB, PPP2R5B, PPP3CB, PPP4C, PPP5C, PPT1, PRDX1, PRDX2, PRDX4, PRDX6, PRKACA, PRKACB, PRKCI, PRKCSH, PRKD1, PRKDC, PRMT1, PRMT5, PRPF19, PRPF3, PRPF31, PRPF4, PRPF6, PRPF8, PSEN1, PSMA1, PSMA2, PSMA3, PSMA4, PSMA5, PSMA6, PSMA7, PSMB1, PSMB2, PSMB3, PSMB4, PSMB6, PSMB7, PSMB8, PSMB9, PSMC1, PSMC2, PSMC3, PSMC4, PSMC5, PSMC6, PSMD1, PSMD12, PSMD13, PSMD2, PSMD3, PSMD4, PSMD6, PSMD7, PSMD8, PSME1, PSPC1, PTBP1, PTGS1, PTMA, PTPN11, PTPN14, PTPN3, PTPRF, PTPRK, PTPRU, PTTG1, RABEP1, RACGAP1, RAD21, RAD23A, RAD23B, RAF1, RASSF2, RASSF8, RB1, RB1CC1, RBBP5, RBBP7, RBM10, RBM15, RBM39, RBM5, RELA, RHBDD1, RIC8B, RIMS2, RMDN3, RNF115, RNF146, RNF187, RNF19A, RNF31, RNF4, RNF43, RNF7, RPA1, RPA2, RPA3, RPAP3, RPL11, RPL14, RPL18, RPL18A, RPL19, RPL21, RPL23, RPL24, RPL26, RPL28, RPL3, RPL36, RPL37A, RPL4, RPL5, RPL6, RPL7, RPL8, RPL9, RPLP0, RPN1, RPN2, RPS13, RPS15A, RPS16, RPS23, RPS24, RPS25, RPS26, RPS3A, RPS4X, RPS5, RPS6, RPS6KA6, RPS7, RPS9, RRP1B, RRS1, RUNX1, RUVBL1, RUVBL2, RXRA, S100A11, S100B, SAMD4A, SAMD4B, SAMSN1, SART1, SCD, SDCBP2, SELENBP1, SENP7, SERPINB5, SERTAD2, SET, SETBP1, SETDB1, SF3A1, SF3A2, SF3A3, SF3B3, SFPQ, SGCA, SH3BP4, SIAH1, SIK2, SIN3B, SIRT1, SIRT3, SKP1, SKP2, SLC1A5, SLC9A3, SMAD2, SMAD3, SMAD7, SMARCA4, SMARCA5, SMARCAD1, SMARCB1, SMARCC1, SMARCD1, SMC4, SMN1, SMURF1, SMYD3, SNIP1, SNRNP200, SNRNP40, SNRNP70, SNRPA1, SNRPD1, SNRPD2, SNW1, SON, SOX4, SOX9, SP1, SPTAN1, SQSTM1, SRI, SRSF1, SSB, SSH1, SSRP1, STAT1, STAT3, STAU1, STK11, STK33, STRAP, STRN, STRN3, STUB1, SUMO1, SUMO2, SVIP, SYNE2, SYVN1, SZRD1, TAF1A, TAF9, TARDBP, TARS2, TBL1X, TCF4, TCF7L2, TDP2, TGFBR1, THAP7, THOC1, THOC2, THOC3, THOC6, THOC7, THUMPD3, TIAM1, TIFA, TIMM44, TJP2, TMPO, TNFAIP3, TNFRSF1B, TNK2, TOMM20, TOMM22, TOMM40, TOP1, TOP2A, TP53, TPM1, TPM4, TREX1, TRIM25, TRIM27, TRIM28, TRIM32, TRIM33, TRIP12, TRIP4, TRMT112, TROAP, TRPC4AP, TSG101, TSSC4, TTC4, TTC9C, TUBA1B, TUBB, TUBB4B, TUBG1, TXN, TXNIP, U2AF1, U2AF2, UBA1, UBB, UBC, UBE2C, UBE2D1, UBE2D2, UBE2D3, UBE2E1, UBE2E2, UBE2E3, UBE2G2, UBE2I, UBE2K, UBE2L3, UBE2N, UBE2W, UBE3A, UBE4B, UBL4A, UBQLN1, UBQLN2, UBTD2, UBXN1, UBXN10, UBXN2A, UBXN2B, UBXN4, UBXN6, UBXN7, UBXN8, UCHL5, UMPS, UNC45A, UPF1, UQCRH, UQCRQ, URI1, USP13, USP22, USP28, USP33, USP37, USP7, USP9X, VBP1, VCL, VCP, VCPKMT, VDAC1, WAC, WDR36, XPO1, XRCC6, YAP1, YJU2, YOD1, YWHAB, YWHAE, YWHAG, YWHAH, YWHAQ, YWHAZ, YY1, ZBTB1, ZBTB17, ZBTB33, ZC3HAV1, ZCCHC17, ZDHHC17, ZFAND2B, ZNF10, ZNF197, ZNF274, ZNF382, ZNF689

Column: 41598_2020_60127_MOESM2_ESM.xlsx-Supplementary_Table_S3-HNSC
Caption: Supplementary Information 2
Genes (1050): AARSD1, ABL2, ACTG1, ACTL6A, ACTR2, ACTR3, ACTR3B, ADRM1, AGAP2, AIP, AIRE, AKAP11, AKAP13, AKAP8, AKAP9, AKT1, AKT1S1, ALDH2, ALDOA, ALK, AMFR, ANKRD13D, ANKS1A, ANP32A, ANP32B, ANXA2, ANXA5, AP1G1, AP2A1, AP2A2, AP2M1, APBA2, APBB1, APBB3, APC, APEX1, APLF, APLP2, APP, ARAF, ARAP1, ARFGAP1, ARHGAP1, ARHGAP32, ARHGDIA, ARHGEF7, ARNT, ARPC1A, ARPC2, ARPC3, ARRB1, ASAP1, ASPSCR1, ATM, ATP1A1, ATXN1, ATXN3, AURKA, AURKB, B2M, BAD, BAG1, BAG3, BAG4, BAG6, BAIAP2, BANF1, BARD1, BAX, BCAP29, BCAP31, BCAS2, BCL2L1, BCL2L2, BCR, BIRC2, BMAL1, BMI1, BMP2K, BNIP2, BRAF, BRCA1, BRCA2, BRD8, BST2, BTRC, BUD31, C1QBP, CACYBP, CAD, CALM1, CALR, CANX, CAP1, CAPZA2, CASP10, CASP8, CBL, CBLL1, CBX1, CBX3, CBX5, CBX7, CCDC85B, CCDC90B, CCNA2, CCNB1, CCNB2, CCND1, CCT2, CCT3, CCT5, CCT6A, CCT6B, CCT7, CCT8, CD2AP, CD2BP2, CD44, CD9, CDC20, CDC25B, CDC25C, CDC37, CDC42, CDC42EP1, CDC42EP2, CDC42EP3, CDC5L, CDC73, CDH1, CDH3, CDK1, CDK11B, CDK18, CDK2, CDK4, CDK5, CDK5RAP2, CDKN1A, CDKN1B, CDR2, CDT1, CEBPB, CEP55, CHAF1A, CHAF1B, CHD1L, CHD3, CHEK2, CHM, CHORDC1, CKS2, CLINT1, CLIP1, CLNS1A, CLOCK, CLSTN1, CLTC, CMIP, CNST, COL1A1, COL1A2, COL4A1, COL5A1, COPS2, COPS5, COPS6, CORO1C, COX4I1, CRBN, CREBBP, CRTC2, CSNK1D, CSNK2A1, CSRNP2, CTNNA1, CTNNB1, CTNNBL1, CTR9, CTTN, CUL1, CUL2, CUL3, CUL7, CYC1, CYLD, DACT1, DAXX, DBN1, DCAF7, DCTN1, DCTN2, DCX, DDB2, DDIT4, DDOST, DDX23, DDX5, DDX56, DERL1, DERL2, DHFR, DHX15, DHX9, DKC1, DLD, DLST, DMAP1, DNAJA1, DNAJB4, DNAJB6, DNM1L, DNMT1, DNMT3A, DR1, DRAP1, DSC3, DSTN, DTL, DTX3L, E2F1, EBNA1BP2, EDC3, EED, EEF1A1, EEF1G, EEF2, EFNB1, EGLN1, EHF, EHMT2, EIF2AK2, EIF2AK4, EIF2S2, EIF3B, EIF3I, EIF4A1, EIF4A2, EIF4A3, EIF4B, EIF4E, EIF4EBP1, EIF4G1, EIF4H, EIF5A, EIF6, ELAVL1, EMD, ENO1, EP300, EP400, EPB41L2, EPC2, EPS15, EPS15L1, ERBB3, ERC1, EWSR1, EXOC7, EZH2, EZR, FAF1, FAF2, FAM53C, FANCD2, FANCL, FBL, FBXO6, FBXO7, FBXW11, FBXW8, FCHO2, FCHSD2, FEN1, FER, FES, FGFR1, FHL2, FIS1, FKBP1A, FKBP4, FKBP5, FKBP8, FKBPL, FLNA, FLNB, FOXK1, FOXO3, FRMD6, FRYL, FTH1, FTSJ3, FUS, G3BP1, GANAB, GAPDH, GAPVD1, GAR1, GAS2L1, GBF1, GEMIN5, GJA1, GLMN, GNL3, GOLGA2, GORASP2, GPC1, GRB2, GSK3B, GTF3C5, GYS1, H1-10, H1-2, H2AX, H2AZ1, H2BC12, H2BC21, H3C1, H3C14, H3C6, HDAC1, HDAC10, HDAC2, HDAC3, HDAC4, HDAC5, HDAC6, HDGF, HERPUD1, HIF1A, HIF1AN, HINT1, HIRA, HMGA1, HMGA2, HNRNPA0, HNRNPA1, HNRNPA2B1, HNRNPAB, HNRNPC, HNRNPD, HNRNPDL, HNRNPF, HNRNPH1, HNRNPH2, HNRNPK, HNRNPL, HNRNPM, HNRNPR, HNRNPU, HNRNPUL1, HOXB7, HSD17B10, HSF1, HSP90AB1, HSP90B1, HSPA4, HSPA5, HSPA8, HSPA9, HSPB1, HSPBP1, HSPD1, HSPE1, HTRA2, HUS1, HUWE1, HYPK, ICAM1, IFNAR1, IGBP1, IGF1R, IKBKB, IKBKG, ILF2, ILF3, INCENP, ING1, INSIG2, IQGAP1, IRF1, IRF7, IRS2, IRS4, ISG15, ISY1, ITCH, ITGA3, ITGB5, JAK1, JAK2, JKAMP, JUN, JUP, KAT2A, KAT5, KCNE4, KCTD13, KDELR1, KEAP1, KIAA0930, KIF18A, KIF18B, KIF1C, KIF23, KIF5B, KLC1, KLF5, KMT2A, KNSTRN, KPNA1, KPNA2, KPNA4, KPNA6, KPNB1, KRT17, LAMP2, LAPTM4B, LARP1, LDHA, LDHB, LEO1, LGALS1, LGALS3, LGALS3BP, LGALS8, LIG1, LIG3, LIG4, LMAN1, LMNA, LMTK2, LRRC1, LSM2, LSM6, LUC7L2, MACROD1, MAFG, MAGT1, MAP2K1, MAP2K2, MAP3K10, MAP3K11, MAP3K4, MAPK1, MAPK3, MAPK7, MAPRE1, MARCKSL1, MARK3, MAVS, MCL1, MCM2, MCM5, MCM7, MDH2, MDM2, MDM4, MEF2D, MEPCE, MGRN1, MKI67, MKNK1, MKNK2, MLF2, MLH1, MLXIP, MMP14, MMP3, MMS19, MORF4L1, MORF4L2, MPRIP, MRPL2, MRPL22, MRPL24, MRPS11, MRPS7, MSH2, MSH6, MSN, MST1R, MTA1, MTA2, MTUS2, MX1, MYB, MYBL2, MYH10, MYH9, MYL6, NAA10, NAA50, NAF1, NAV1, NCAPH, NCBP1, NCK2, NCKAP1, NCOA6, NCOR1, NDRG1, NDUFB10, NDUFS3, NDUFS4, NEDD1, NEDD4, NEDD4L, NF2, NFE2L1, NFE2L2, NFKBIA, NFYB, NGLY1, NHP2, NIFK, NOLC1, NONO, NOP10, NOP2, NOP56, NOP58, NPHP1, NPLOC4, NPM1, NR1H3, NR2C1, NR3C1, NR4A1, NRIP1, NSFL1C, NSUN2, NUB1, NUCLEOLIN, NUDC, NUMB, NUP153, NUP50, OFD1, OS9, OSBPL3, OTULIN, P4HB, PABPC1, PABPC4, PAF1, PAFAH1B1, PAK1, PAK4, PALB2, PARD6A, PARP1, PARPBP, PAX3, PCBP1, PCNA, PDCD4, PDCL, PDCL3, PDGFB, PDIA3, PDIA4, PDIA6, PDPK1, PEAK1, PEX14, PFDN5, PFKFB2, PFN1, PGAM1, PGK1, PHB2, PHF12, PIAS1, PIDD1, PIH1D1, PIK3C3, PIK3R1, PIK3R2, PIP5K1C, PKM, PKP3, PLAA, PLD1, PLD2, PLEC, PLK1, PLRG1, PML, PMS2, POC1A, POLA1, POLB, POLD1, POLD2, POLD3, POLE3, POLH, POLI, POLR2A, POLR2B, POLR2E, POMP, POU2F1, PPARG, PPFIA1, PPFIBP1, PPIA, PPIB, PPM1B, PPP1CA, PPP1CB, PPP1CC, PPP1R10, PPP1R11, PPP1R13B, PPP1R13L, PPP1R15A, PPP1R37, PPP1R3D, PPP1R7, PPP1R8, PPP1R9A, PPP1R9B, PPP2CA, PPP2CB, PPP2R2C, PPP2R5C, PPP3R1, PPP4C, PPP5C, PPT1, PRDX1, PRDX2, PRDX5, PRDX6, PRKACA, PRKACB, PRKCD, PRKCSH, PRKD1, PRKDC, PRMT1, PRPF19, PRPF3, PRPF31, PRPF4, PRPF6, PRPF8, PSMA1, PSMA2, PSMA3, PSMA4, PSMA5, PSMA6, PSMA7, PSMB2, PSMB3, PSMB4, PSMB6, PSMB7, PSMB8, PSMB9, PSMC1, PSMC2, PSMC3, PSMC4, PSMC5, PSMC6, PSMD1, PSMD10, PSMD11, PSMD12, PSMD13, PSMD14, PSMD2, PSMD3, PSMD4, PSMD5, PSMD6, PSMD7, PSMD8, PSMD9, PSME1, PSME3, PSME4, PSMG2, PSPC1, PTBP1, PTGES3, PTHLH, PTK2, PTMA, PTPDC1, PTPN14, PTPN2, PTPN3, PTPRF, PTPRK, PTTG1, PUF60, PXN, RAB11A, RAB1A, RAB1B, RAB2A, RAB5A, RAB5B, RAB7A, RABEP1, RACGAP1, RAD18, RAD21, RAD23A, RAD23B, RAD50, RAF1, RAI14, RALA, RANBP9, RASSF2, RASSF8, RB1, RBBP7, RBBP8, RBFOX2, RBM10, RBM3, RBM39, RBM5, RCC2, RECQL, RELA, REPS1, REV1, RFC1, RFC2, RFC3, RFC4, RFC5, RHBDD1, RIF1, RIGI, RMDN3, RNF115, RNF126, RNF146, RNF19A, RNF31, RNF43, RNF8, RPA1, RPA2, RPA3, RPAP3, RPL10, RPL10A, RPL10L, RPL11, RPL13, RPL14, RPL17, RPL18, RPL18A, RPL19, RPL21, RPL23, RPL24, RPL27, RPL28, RPL3, RPL30, RPL31, RPL32, RPL35, RPL37A, RPL4, RPL5, RPL8, RPL9, RPLP0, RPLP2, RPN1, RPN2, RPS10, RPS11, RPS12, RPS14, RPS15, RPS15A, RPS16, RPS18, RPS20, RPS21, RPS23, RPS24, RPS25, RPS3, RPS3A, RPS4X, RPS5, RPS6, RPS6KA1, RPS7, RPSA, RPTOR, RRP1B, RRS1, RUVBL1, RUVBL2, RXRA, S100A2, SAMD4B, SART1, SART3, SCD, SDCBP, SEC61B, SENP7, SERPINB5, SERPINH1, SERTAD2, SET, SETBP1, SETDB1, SF3A1, SF3A2, SF3A3, SF3B1, SF3B3, SFN, SFPQ, SFRP1, SGK1, SH2B3, SH3BP4, SHANK2, SHC1, SIK2, SIRT1, SIRT3, SIRT6, SIRT7, SKP1, SKP2, SLBP, SLC1A5, SLIT2, SMAD1, SMAD3, SMARCA4, SMARCAD1, SMARCB1, SMARCD1, SMN1, SMN2, SNCAIP, SNRNP200, SNRNP70, SNRPA1, SNRPB, SNRPD1, SNRPD2, SNRPD3, SNRPG, SNW1, SON, SORBS1, SOX4, SP1, SPEN, SQSTM1, SRC, SRPK2, SRRM1, SRRM2, SRSF1, SRSF3, SSR3, SSR4, STAMBP, STAT1, STAT2, STAT3, STAU1, STOML2, STON2, STRN, STRN3, STT3B, STUB1, SURF4, SUZ12, SVIL, SVIP, SYNCRIP, SYVN1, TAF10, TAF1A, TAF9, TAF9B, TAP1, TAP2, TAPBP, TARDBP, TBP, TBPL2, TCP1, TCP11L2, TDG, TERF2, TERF2IP, TES, TFAP2A, TFAP4, THAP7, THUMPD3, TIMP2, TJP2, TK1, TLE1, TMED10, TMED2, TMED3, TMED4, TMED9, TMPO, TNFAIP3, TNFRSF1A, TOMM34, TOMM40, TOX4, TP53BP2, TP63, TP73, TPI1, TPRN, TRADD, TRAF2, TRAF6, TRAIP, TREX1, TRIM15, TRIM21, TRIM25, TRIM28, TRIM32, TRIM35, TRIO, TRIP10, TRMT112, TSC1, TSR1, TSSC4, TUBA1A, TUBA1B, TUBA1C, TUBA4A, TUBB, TUBB4B, TUBG1, TUFM, TXN, TXNDC9, TXNIP, TXNRD1, TXNRD2, U2AF1, U2AF2, UBA7, UBB, UBC, UBE2I, UBE2L6, UBE2N, UBE3A, UBE3C, UBE4B, UBLCP1, UBQLN1, UBQLN2, UBQLN4, UBXN1, UBXN2A, UBXN4, UBXN6, UBXN7, UBXN8, UCHL5, UNC93B1, UQCRB, UQCRC2, UQCRH, UQCRQ, URI1, USP1, USP10, USP13, USP14, USP20, UXT, VAPA, VAPB, VASP, VCAN, VCP, VCPKMT, VDAC1, VDAC2, VIM, WAC, WARS1, WASL, WBP11, WDR12, WDR36, WRN, WWP1, WWTR1, XIAP, XPO1, XRCC1, XRCC4, XRCC5, XRCC6, YAP1, YBX1, YJU2, YOD1, YWHAB, YWHAE, YWHAG, YWHAH, YWHAQ, YWHAZ, ZBTB1, ZFAND2B, ZFP36, ZFR, ZFYVE16, ZFYVE9, ZNF10, ZNF274, ZNF350, ZNF354A, ZNF382, ZNF689, ZNRF1, ZNRF2
